Paper: PMC11844286
Gene lists read by software from the paper's tables and supplementary files (Rummagene). Names were converted to human gene symbols, whatever the organism studied; row order is not kept.

Column: ijbsv21p1497s6.xlsx-Sheet1-Table_S9_List_of_356_Up-regulation_genes_in_both_DLD-1_and_HT-29_Cell_Lines_after_S_moorei_Treatment_with_its_log2_Fold_Changes; ijbsv21p1497s6.xlsx-Sheet2-Gene_Symbol
Genes (353): RCC2, GPX8, ZNF623, GRWD1, ZNF362, ZMYND11, ANKS6, ARHGAP32, G6PD, ANTXR2, AGPAT3, DHX34, SH3PXD2A, WLS, IGF2R, PICK1, ARHGEF11, PARP4, PDPR, PGD, SH3BGRL2, MSH3, ATOSA, ANKIB1, ARNT2, ADCY3, DHX37, GSR, GCLM, PVR, GTF2IRD2, MTPAP, TENM3, FAM120C, AHCYL2, JAG1, BAZ2B, ITGA2, NCDN, KCMF1, DYRK1A, PHF14, GLDN, LRRC37A3, CCNL2, NSMAF, IRAK1, DDX6, REPS1, SLC39A14, NFAT5, WDR6, NCOA1, CYP4F3, BEND6, CREBBP, ADGRG1, TMEM33, ABCC3, EMC7, WNK1, ARID1B, SLC3A2, SLC35E2B, XBP1, MACROD2, NHSL1, RELB, TRIP11, DCBLD1, MOB1B, HGD, PATZ1, TP53, BCL2L2-PABPN1, ZNF480, DMTN, MANSC1, NETO2, SLC16A4, NEU4, SLC7A1, ZBTB4, RAB5IF, IL6ST, UBE2Q2, BRPF3, KLHL42, PTPRG, TWNK, EML5, NOL8, KCTD15, EXT2, SRXN1, ISX, LRRC41, LRRC8D, VPS13B, LAMA3, SLC38A1, CCPG1, EXOC7, ASNS, JMY, AMFR, SERINC3, TSPAN17, TRANK1, SIM2, VPS39, HOXB8, PLK2, SLC37A1, PSAT1, HAX1, ABHD5, KCNE3, SLC43A2, DNASE2, CELSR2, IDH1, LATS1, CILK1, TSKU, SETD1B, SOX9, NHS, SUPT6H, CHPF2, CIZ1, CTSL, VPS18, SLCO2B1, EIF5, GPATCH4, HACD2, APOL6, TTC17, SULF2, TXNRD1, TOR1A, KEAP1, ZKSCAN8, DDX17, ACYP2, SUPT4H1, WBP1L, NQO1, PSPH, LRATD2, BLTP1, RCN1, TMX4, UTP14C, ZBED5, FBXO30, KLHL5, ZBTB38, KDM4A, IFNGR2, ME1, RASIP1, TET3, ZMPSTE24, CLIC4, NIBAN1, ZC3H12A, POLR1A, CELF6, DCBLD2, PKD2, MTMR2, SCYL2, MTA1, HIPK2, WDR45, YAP1, NFKBIA, TLE4, ZNF721, ALDH3A1, TNFSF13, SNX4, OSGIN2, PROSER1, S100P, DTX3L, TMEM181, PNO1, IL20RA, FBXL17, CHST3, MAFG, NOP56, SERF1A, MAPK15, ADAM9, GOLM2, NSD1, UBP1, TMEM178B, ARHGEF3, ORAI1, IARS1, MIA2, CCAR1, PARP14, SNTB1, SRCAP, SLC38A2, CSRNP2, POLDIP2, FRAS1, CYP4F11, MOSPD1, LGR5, ST7, VPS41, CXCL2, CREG1, APOBEC3F, SPPL2A, CRTC1, CCNI, NT5C2, MFAP3, NOP2, LEF1, N4BP2L2, XPOT, MGAM2, WNT5A, MTHFD1L, NAA35, MAT2A, PPP3CA, ANK2, SLCO1B3, SMPDL3B, SLC16A9, ABHD4, TNRC6B, SEC61A1, SERPINB8, ZFR, TMEM131, GDF15, BMI1, H2BC12, PLPP3, TULP4, LAMP3, SLC1A4, GBA1, FOXA1, RRP12, ABCC9, ABCC5, ADI1, SUPV3L1, HIPK3, TMEM200A, GNL3L, SLC5A6, PYGB, SLC7A11, TSC1, GJB2, PCNX2, SHMT2, FAM171B, IFITM10, SOX4, H2AC6, C8orf44-SGK3, CRTAM, NPTXR, SLC16A1, HSD17B12, UTP20, RAB22A, DIDO1, SMCR8, RFXANK, SEC11C, MCOLN3, IP6K1, GTF2IRD2B, CLCN7, MED29, LPAR2, NIPAL2, WARS1, BRD1, EPHX1, WASHC2A, NFKB1, MOCOS, SH3D19, CYP4V2, ATF5, LHFPL2, PCLO, ATP9A, ICAM1, SDCBP2, CASP4, HOXB9, SERPINH1, SQSTM1, NEO1, KLHL21, C1QTNF6, PTPN9, BLTP3A, SIRT1, PHGDH, GRIPAP1, RRS1, DCTD, ATP2C2, ZFY, MYC, DOCK11, NXF1, ATMIN, WTAP, MYO10, ENTPD3, ITGB1, NMI, OGT, NBDY, PARVA, CPLX2, NOB1, LNPEP, WASHC2C, RDH10, MYBBP1A, ATG13, TGFB2, TP53AIP1, STK17A, EP300, RPTOR, JADE2, SLC6A9, MRPL1, GCLC, WDR5, INTS7
